Paper: PMC6629643
Source: Rummagene, which extracts columns of genes from supplementary tables. Genes are given as human symbols even where the study used another organism, and not in the table's order.

Column: 41598_2019_46462_MOESM2_ESM.xlsx-Differentially_Expressed_Genes-Unnamed_9
Caption: T cells (SL9CD8) and HLA class II-restricted CD4+ T cells (GagIICD4) (Fig. 5A) (Table **S1**)  Supplementary Table S1
Genes (1891): DUSP7, BTG3, CYP51A1, MAD2L1, HPS5, ALG14, GPLD1, DOK6, MAPKAPK3, ESCO2, CLDND1, TMEM121, HIVEP1, FAM120A, ZNF16, FUT8, MCM5, KLHL15, SOCS1, CDK2, MIDN, ZFPM1, HS3ST1, SH3GL1, GPAM, YPEL5, SPON2, IL17A, OXCT2, OSTF1, CDT1, AARS1, ASPH, FGFBP3, CKAP2, CHST2, KTI12, CYP20A1, SHLD1, BNIP3, LRFN3, ZNF626, MRPS30, HSPA4, CPOX, DBF4B, FBXO33, WBP11, SLC71A2, GZMA, UTP4, NUDCD2, SELENOO, GTF2F1, ISCA2, NDE1, NSMF, DGKQ, EIF2D, RAB28, NRIP3, FUNDC2, CAMKK1, CANT1, REXO2, FAF2, MARS2, IL5, SLC29A3, CENPI, ST7L, RYBP, ZNF354A, LIMD2, SLC25A28, ACSF3, PABIR3, RTF1, STK35, APOBEC3G, LZTS1, GPATCH2L, ABHD4, CBX5, CBX2, PPP4R2, GTSE1, DEAF1, COA1, KIAA0319L, NUP160, ANKRD10, RPL30, FAM199X, SYNJ2BP, BPTF, MRPL45, SRPK2, SFMBT1, ZC3HAV1L, ELK3, ID3, SENP2, NDUFV3, ACSL3, PITPNB, GNPAT, PDS5A, TRIM38, PRRC2C, TMEM201, GPATCH2, KCTD11, NABP1, FH, RABEP2, DDHD2, ST8SIA1, LAPTM4B, NEIL3, CYP2R1, LIN52, LIN7C, TIAM1, SMG6, METAP2, THUMPD3, TMEM38A, TRNAU1AP, LRRC47, VAPA, CHAF1A, METTL6, DAXX, CLIP1, C15orf61, HIF1AN, RNF144A, ABHD2, TMEM59, OSBPL3, ZNF622, WRAP73, ADI1, UTY, TNRC6B, PRDX3, TOMM40, MRPL30, TMEM107, ELP1, BTF3L4, KPNA5, NVL, PEA15, HPCAL1, DNTTIP2, SLC40A1, FAM171A1, ARHGEF1, MYDGF, C1orf52, C17orf67, PLIN2, HDDC2, TOR3A, EIF3F, MAP1A, TTC33, RPL37A, TRUB1, STXBP4, UPF2, S1PR4, ACTR5, CBX4, RPL23A, PXDN, ZMAT3, TGFB1, PUS1, DNAJC7, COQ7, TBC1D9B, C17orf75, COG5, TMEM219, PPP1R3D, MTSS1, FBXL4, N4BP1, TOMM34, VEZF1, C9orf85, ZSCAN29, PDCD1LG2, RAD54L2, CSNK2A1, NIPSNAP1, ATP6V1C1, PDE4B, ZNF600, CAPN7, TMBIM6, MARK3, CCP110, AMFR, AFG3L2, MAP4K4, RBBP6, VKORC1L1, DCLRE1C, RNF20, C2orf69, KMT5B, SNX29, SLC36A1, BICD1, ACOT9, STX5, ZC2HC1A, B3GAT3, IGSF8, HNRNPH2, KIAA2013, AMMECR1, PIGC, C6orf47, GTF3A, KCNAB2, ITPR2, C22orf39, SAYSD1, MKLN1, TMED7, MAGIX, TTL, UBE2G2, MAP3K13, ZNF93, POLD1, DCUN1D3, EXOC1, ATF5, ENTPD5, STAT5A, RPS6KA5, SEC22C, NCBP3, RABGAP1L, ARF6, TRIM11, HACD4, ATP9A, PTP4A1, RLIM, COP1, RPAIN, GPR107, WDSUB1, SLU7, IL1A, HPS6, JUNB, MIF, NFKB2, SAMD4B, SUPV3L1, NSUN3, AHNAK, SLC30A7, TMEM38B, LAT, ARHGAP26, CROT, ATP6V1A, ACP1, AATF, BEX1, ZNF775, CACNA1D, SNX30, STING1, PLEK, WDR24, SCAI, PROK2, TMA16, ASCC2, STAT2, COX15, HMGN4, PPM1M, MED1, FOS, HNRNPA3, MALSU1, RIPK3, SMIM33, TNIP3, DEF6, DDX52, AP5M1, SMG1, HMGCS1, SSH2, WNT10A, HDIP1, NPTN, HIPK1, RNF169, PPP3R1, APBA1, LAMTOR3, RCL1, ACSS1, ZNF800, SLAIN2, CFAP410, RLF, APOOL, IQGAP2, PES1, CRTC1, TTC14, CEP152, SETD1A, ING1, PHC3, PHYKPL, UPF3B, SACM1L, FASTKD5, GOSR1, PDCL, PSEN2, ADPGK, RAB27B, CLPTM1L, NMRK1, KIAA0040, TBC1D2B, DAPP1, NOL12, MMADHC, ITPKC, TAF5, ACER3, SNRPA1, ATP5F1B, TCERG1, NPDC1, FANCB, IL23A, PPM1L, TMEM267, NAP1L2, ABCB8, GPKOW, CBR4, IRF2BPL, EVL, RNF144B, SMAD3, PHF6, TSNARE1, ADAM17, DERL2, PLXNA1, CLOCK, CDK13, TRABD2A, EFNB1, NBPF1, APOL6, CALM1, SIPA1L1, PIM2, PML, H2AC8, SLF1, SARAF, IFT88, ATXN1, ZNF358, F2R, ENTPD4, RUNX1, BLOC1S4, GTF2H1, SLC12A2, CHEK1, LDLRAD4, UTP3, TMEM183A, PCSK7, ANKRD52, BROX, ZNF33A, KIF5C, POP1, CD248, BCL3, HNRNPD, YLPM1, ATG9A, ODR4, MMGT1, ZBTB7A, GGA2, NDUFAF1, RNF149, GMEB2, ZNF264, ST13, PPP1R7, UTP11, MAFG, CIITA, TCOF1, BCDIN3D, GPR3, UBE2D2, H1-0, LRRC40, GALM, EHBP1L1, UBA3, ADAT1, ALAS1, MEF2D, CLIC2, XPO6, BAG2, TBCCD1, ABCF1, GEMIN6, EPS15L1, C18orf21, HEXA, ETNK1, FAM135A, ALG11, SLC39A8, NEK9, POU2AF1, GPRIN3, SLC35B3, TAF1A, INF2, ZNF736, SLC35E4, RBM41, C2CD4D, VMAC, CCDC127, POLH, RCOR1, OARD1, NXF1, MAP2K5, RPL11, OXNAD1, PLAAT3, EZH1, PCF11, MPV17, TOR1B, CHD8, ACAP1, TET3, COMMD9, CDADC1, TRIM33, HSF5, PLEKHG1, RSF1, TIAL1, DMC1, SNF8, CCR2, RAB20, DEPDC1, RAD21, SRGAP2C, E2F1, ABITRAM, ETFA, IRF2BP1, SNX6, ZNF331, GOLIM4, PHGDH, PPP4R3B, PPP6R2, NFKBIZ, AGTPBP1, PSAT1, NPM1, ARL17B, CLPX, PWP1, FAR1, STK17A, PPP1R3B, SREK1, WDR4, DMXL1, ACADS, TAF1B, ZDHHC17, IPO11, DHRS1, HERPUD1, HMGB1, RCC1L, FCMR, UBR1, LMNA, CNOT11, RPS6KA3, UEVLD, ZNF583, DOCK11, GID4, GSTK1, ZBTB1, SMARCC2, HDGFL3, TAOK1, SLC41A2, ODF2, GAB3, BIRC3, UGCG, MIEF1, TWSG1, TFCP2, LMO4, BCKDHB, HMGCL, RPL23, RASA3, RABEPK, PSPC1, CETN3, SMIM3, SET, ABCF2, RSBN1, PGBD1, COA4, SLC30A4, SLC25A38, KBTBD6, SLC35H1, ZNF275, SMURF2, CD82, TUG1, PCGF5, TBC1D31, NTAN1, DIXDC1, TST, SLA2, KMT2E, VDAC3, CD38, UBTD2, C11orf24, RAB2A, FOXP1, SF3A2, MTF2, FRYL, COA5, COPS2, PSPN, KCNC4, COX10, ERP44, RPS19, ASPHD2, LMBRD2, IP6K2, MOB3A, KNOP1, ZNF143, FAM53B, ZNF224, SRGN, TUBA3C, CD86, BAX, SLFN13, HELZ, PRPF4, ATF6B, SEC11C, HMGB2, MRPL20, SSH1, KIR3DL1, HSD17B8, HEXB, DDX18, GOLPH3L, GBP2, PEX13, HOXB9, TGDS, DCAF1, SLC7A1, HS3ST3B1, TSPYL5, ZNF362, EMP1, REEP3, CLCN3, WRNIP1, YOD1, CASP1, SUCLG2, DGKZ, XPR1, TCP11L2, FANCL, NEU1, UBN2, PRRC2B, SMNDC1, GBP5, ARHGAP9, ING3, RTKN2, EMILIN2, SETD7, UBL4A, MCTP2, ARL6, CCDC186, TRIM8, WSB2, JAKMIP1, ERO1A, TMEM70, IL6R, RASGEF1B, USP24, C1QL1, LTB, SYS1, PLEC, LRIF1, ZBTB43, FARP2, FIZ1, SEC14L1, TMC8, MLEC, NMI, SPTY2D1, CD5, SLC35C1, PDIA3, ERAP1, PPIL4, SAR1B, TNFSF14, TMEM63A, TYMP, TTF1, TPT1, CNNM4, PCNX2, KIF3B, CAND1, PPP1R14B, FAM227B, NFYB, DHPS, VCAM1, TNFRSF9, MMP25, DHDDS, MSL2, HINFP, FOXP3, KANK3, MIER1, GRK5, FAM171B, RBM19, NDUFA11, FZR1, ZNF780A, SLC39A3, POLG2, TAF3, PPTC7, NDN, CMTM6, UBE2W, TP53RK, NUGGC, RICTOR, NGDN, FLNB, SRSF11, FANCE, PIKFYVE, SPAG16, CRTAP, PLOD3, SERPINB1, ASTE1, SFXN5, MT-ND6, FDX1, STK4, FSCN1, HMSD, C1orf21, USP9X, ZMYM4, ASF1A, STAMBPL1, CCDC34, STEEP1, PDP2, TTN, TRAF3, NANP, PHF20, UBASH3B, LY75, TTC21B, RAP1A, XYLT1, WDR41, CRYBG1, SERF2, FBXO36, THAP4, ASB6, TCF19, SMU1, CUTC, BRWD3, CHAMP1, BBX, ZXDA, OSBP, HNRNPR, MOSPD2, COG7, TIMD4, MITD1, SEC22A, FNBP1, ANGEL1, UBAC2, PTPN12, BBC3, CRBN, SLC37A1, COG2, SLC26A4, TREML2, TRIM65, SLC25A16, ATP6V1G1, SNAI3, QSOX2, ORAI3, MRS2, BCL11B, ZNF141, YWHAQ, AVEN, TECR, ANP32E, RAD23B, THG1L, STAG2, MGAT4A, NAA15, PRIM2, P2RY11, POLR2D, DCUN1D1, B3GALNT2, FBXO22, ARB2A, NOL7, MAPKAPK2, MYBL1, HNRNPLL, PRKD2, STYK1, ACTR2, SMC4, UBXN10, PLPBP, FAM204A, TTC32, CTNNB1, ORC2, TXN2, STARD3NL, TLE4, VDAC2, CXCL11, PDCD6IP, ENPP6, SFXN2, RDH10, HIVEP2, MIB1, CPTP, FAM114A2, LZIC, NSMAF, NLRP6, ELP2, TECPR2, HLCS, CNTRL, RBM23, CD2BP2, SPOPL, RALGAPA2, MYNN, ITPKB, TIPRL, RGL4, GMDS, FAABTP, FAM43A, FLCN, TASOR2, RNPS1, KIF4A, SUMF1, TMEM192, SLC2A1, ZCCHC2, NACC1, ICAM1, UNC93B1, SUPT6H, ROCK2, TMTC3, PADI4, EMC10, LYRM4, KLHL18, PTGES3, BACH1, GLRX3, TRPS1, NOSIP, GNA13, CCDC18, RBM25, RPS6KA4, MPHOSPH10, DOLK, NCLN, C16orf54, DUSP5, H2BC26, XRN1, HNRNPUL1, KCTD21, TMEM273, MVB12A, USP44, DHX16, BAZ2B, LRATD2, POLDIP2, SMIM14, EGLN1, ZEB2, PLXNA3, ZNF562, MTOR, DDX56, RNF7, RANBP3, RAP2B, KBTBD7, KIF21A, DNPEP, RBM17, CAMK2G, BRD7, PTPN9, LRRK1, NR2C2, RPLP0, IPO7, JRKL, JADE2, TPST2, DESI2, YBX3, TIGIT, CPLANE1, F5, TERF1, PDXP, SPOUT1, STAMBP, FKBP14, TNFRSF10D, RPL21, YIPF4, MSRB2, TSPAN18, CDC123, GPR27, DHX36, TOR4A, ZNF280B, BCL9, CYRIA, FUT4, AKAP13, OTUD7A, ATP6V0E1, APOBEC3C, TARBP1, GAPVD1, CENPB, SLC27A4, PRKCE, CA5B, MCAM, BRD4, BCAS2, MTMR9, AGFG2, SIRT7, PAQR7, TTC38, RAP1GDS1, ALS2, PERP, UBAP1, TRIP12, GPR160, ZNF652, GINS1, VCF1, PTPN13, ZFTRAF1, RIMKLA, GDF11, DESI1, C18orf54, SUPT16H, SDHA, ZNF70, CD40LG, STOX1, SLC35B1, IL13RA1, NMT2, MRPS28, SLFN12, KIF20A, TAP1, NXPE3, CLNS1A, GGA1, FNDC10, GFM2, PEX11A, GIT2, B3GNT9, ZCCHC8, GPR153, H2AC25, GZMK, VPS29, EID2, CRACDL, UHRF1, HPCAL4, FEM1B, FASTKD3, EIF2S3, CD101, SLC2A3, TRIM21, NOM1, KLHDC3, SNRNP48, MPC2, DCP1A, SELENOK, ELK4, CD2AP, SLC20A2, ZNF597, LIMS1, TNFRSF11A, ACOX1, MOCS2, IMMT, FITM2, SLC68A1, CBX3, PPP2R5A, RNF213, PFDN2, UBQLN4, GNAS, ABT1, ZNF430, FAM174C, WDFY2, MBIP, GRK6, EXOC7, PCP4L1, FAM241B, GLCCI1, SMARCB1, EBLN2, UBE2K, EHD3, MECR, EIF1, DDX19B, AGFG1, TMEM106B, AVL9, NDC1, CD69, KLHL25, RIPK1, GNAI3, TYW1, EPG5, RGS19, VPS13A, LANCL2, DNAJC17, ZNF263, QSOX1, ANKRD26, TTC13, SUSD6, GMCL1, OLIG3, NDUFA10, PPIP5K2, SESN3, OSER1, PTPRJ, MRGBP, H3C10, TNFRSF18, ABAT, HNRNPK, MRPL32, INKA1, ZFP91, TMEM248, SLC25A37, HNRNPAB, SEC23A, PRKCB, FADD, C3orf38, SWSAP1, STAM2, FBXO34, MIA3, EFHD2, UBR7, SPTLC2, KLF3, TEFM, PHAF1, MCM2, ZBTB37, CABLES2, EXOC3, ACIN1, DGAT1, KCNK12, RCHY1, MRPL35, USP19, CAST, SNX24, ZBTB40, ABHD18, CAP1, LDOC1, RDH14, KLF11, OTUD4, SUZ12, SLC25A23, ACVR2B, YJU2, GPR15, RNF166, PUS7L, ING5, NR2F6, ZNF672, TMEM268, SGPL1, PTP4A3, PDCD1, DNMT3A, DVL3, CENPM, MVB12B, ADAMTSL5, RAB11A, NAA30, CSNK2A2, PDE4DIP, TMEM71, MSC, RB1CC1, SAMSN1, USP25, UQCC1, GPR157, COMMD6, CYBB, BCCIP, GCNT4, CKAP2L, RIT1, CSNK1G2, TMEM167B, MRPL42, TAF7, HSPA6, BMAL2, SAMD9L, KLHDC7B, ZC3H10, RUMY3, MT-ND4L, TSEN54, ARMH3, MYO19, SRSF7, MTMR6, ZNF280C, WDR5, ZNF395, DSTYK, MVP, KLRD1, MRPS11, CMC1, ZNF766, TAF8, GPR55, IVD, JUN, ZNF444, RNF216, LCOR, GMIP, GATAD2B, ATP11B, CLK3, POLR1G, FKBP8, FRA10AC1, HECTD3, SLC25A22, DDX1, AHCTF1, NFIC, ZNF557, RBSN, ASB2, MAPT, ASB1, LARP1B, TAF13, CXCL9, NADSYN1, YPEL1, SMIM35, IFRD1, AK3, S100A10, MT-CO3, MED4, DRAM1, KDSR, BCL10, TMEM81, CTLA4, ZNF326, RFXAP, KLF2, FAM110C, DNMBP, SOS1, NCOA3, GATC, SLC20A1, TUBA1B, ZNF778, SNX20, HIRIP3, PEX14, ABLIM1, CISD2, USP34, IRF9, SETD1B, CHFR, CEP78, POLD3, FOXD2, MRI1, SMC3, SNX19, SAP30BP, DNAJC8, RAB31, PRPS2, PDSS2, DYNC1H1, ATAD3A, POLR3E, UBXN4, RANGAP1, PTPRC, MROH1, RPP40, SLC71A1, ERCC6, FZD3, LIG1, SORL1, PDLIM1, CXCR1, SLC48A1, MAP3K9, RAD54L, LNPEP, SLC35B4, PPT1, MTNAP1, DAP3, ZNF614, TSLIG2, HLA-DRB1, TUSC2, SNX18, GRIPAP1, SIAH2, CD4, PSMD5, NUDCD3, GOT1, CCL17, WBP4, SERP1, KAT6A, CIRSR, ADCY9, EZR, PECAM1, ZNF547, TM9SF4, HYKK, TBC1D25, RAB9A, RAB27A, KIAA0232, CTSS, DNAJC24, MRPS31, PAIP2B, CD74, XRCC2, FAM133B, DOP1B, F8A1, GABPA, P4HTM, TOB1, KIN, RABIF, PCBD2, RIF1, PRKAR2B, RPS24, SCYL3, SLC9B2, PHLDA1, SGO2, RPL27A, PPP1R12A, PHYH, ALDH16A1, NUP85, ZBTB38, LXN, CPPED1, BARD1, MAP3K8, ITSN2, CDK9, PLEKHA3, ADRB2, MTCH1, NR1H2, NDRG3, KLRB1, FOXK1, MAU2, ARPC1B, INPP5E, TCF20, VSIR, RP9, RSBN1L, CLIP3, BTLA, TOPBP1, TLNRD1, DIS3, LINGO3, PDE1B, PURB, DUSP2, PRCP, DNAJC18, SEC23B, RPL4, NIPAL3, KIZ, GXYLT2, ATP2A3, RBM28, SH3BGRL3, OGFRL1, COX19, NDUFB4, MAP3K5, EHBP1, AEBP2, MPRIP, NUAK2, EIF5A2, RHOA, G6PD, TPST1, TMED5, JUND, THAP11, SLC30A1, SPRYD7, TRIP11, NUF2, ADIPOR2, MRPL27, SLC38A7, CRACR2A, PSME3IP1, RORC, APOBR, MAL, CUL5, ZNF609, MDC1, GLRX2, CSNK1E, ZNF765, DDX51, DDB1, LRRFIP1, FAM161B, BTN3A2, OTUB2, TTLL5, WASHC5, PARP9, NIT2, UBXN2B, CLEC12A, RANBP9, RBMS2, SLC45A4, PABIR1, CXCL10, CYTH1, CPNE7, KHNYN, RIOK2, RANBP2, DIAPH3, EIF3G, COG1, TXLNA, TMEM87B, PRIMPOL, ZNF514, FBXL14, POP4, FEM1C, CHMP5, FOXM1, ESYT1, TRIP13, ZBTB42, TNFSF8, APOBEC3B, CKAP5, UBTD1, C9orf40, PAPSS1, KLHDC10, NPTX1, SQSTM1, CENPV, FBXO4, TSPAN14, RC3H2, ANKRD40, LUC7L2, TMEM245, NLE1, CRYL1, NUP37, PIAS4, GPR183, MYORG, MYBL2, SERTAD2, SP140, ZNF335, KHSRP, ZNF408, IL12RB1, SGSH, SAMHD1, STX17, SERINC1, ZDHHC14, KIF24, RCAN3, DENND1B, ZNF738, CAMK2N1, FHIP1B, MTPAP, REG4, TOP1, GIMAP5, RAB22A, CDS2, VPS13C, MED13, USP49, RPA1, CD160, MARCKS, CMTR1, RPL35A, NCBP1, PER2, RNF139, TBC1D15, ATF7, KPNA4, AKAP17A, GPR65, TRUB2, DMWD, ARHGAP1, DIABLO, DFFA, DARS2, TMED4, TMEM203, MYLIP, SOCS2, KICS2, MAP2K1, ZNF7, RPL19, LAIR2, KIAA1958, ECT2, CHMP4B, HLA-DQB2, LYRM1, ARMC5, PDCD10, ARL4A, VPS36, RNPEPL1, GPATCH3, PPP2CA, COX18, WDFY1, DHODH, DUSP10, TOP2B, RNF19B, FBRSL1, MIS18BP1, STARD4, PDHA1, COX5A, LETM2, UBOX5, GET1, TRAM1, PRRT3, SP4, ATAD3C, ALDH6A1, RPGRIP1L, ANAPC10, TM9SF3, GARRE1, PTBP3, MAPRE1, GORASP2, VAT1L, UNC119B, EPOP, SLC25A19, UBE2M, NSF, SIK2, PKM, CMTM8, PEX16, RPUSD2, ZNHIT2, RILPL2, RTP4, AP1B1, CDAN1, MSMO1, PGBD4, PIAS2, BATF3, RMND5A, RFC3, NAA50, TLN1, COQ2, TUBB2A, ZNF319, BNIP3L, SLC23A2, STX3, CPNE2, CUL3, ETFDH, DLD, ZBTB33, UBE2A, SERPINB9, ERCC2, ELAVL1, OTULINL, TTK, LEO1, PHF13, SLC8A1, PODXL, ISCU, EVA1B, GABPB2, PYGO2, RNASEH2C, DVL2, LAMP3, TRIM35, SFI1, DDI2, ARID4A, PTGER4, TTC9, ZNF891, UBXN2A, DOK2, FAM120AOS, HSPBAP1, SLC16A7, SYT11, METTL3, UCK2, IFNLR1, TRAPPC10, CCDC57, ANKEF1, ZBED8L, CNOT7, SF3A1, DGKH, NEK4, H3C8, EEF1AKMT1, MTG1, RPP14, ATL3, CHM, UTP18, LBH, FAM13B, NELFCD, RIOX1, TBC1D1, GRAP2, MNAT1, IER3IP1, CPSF1, EEF2K, SLK, SGCB, ZNF212, XCL1, GADD45G, DYRK2, PSMC2, ATP10A, SPOCK2, POLA1, CTNNAL1, S1PR1, ARSD, HCLS1, ACTN4, SAMD1, MTCH2, SLC35D1, OAF, TADA2A, KAT7, SPAG9, C12orf60, PIN1, NASP, RIC8A, MED9, HEMK1, B4GAT1, MAN2B1, L2HGDH, NUDT11, BBS10, CAT, FEN1, TM2D2, IST1, ACADVL, SF3B2, TSPAN17, ATF6, ZNF440, ETS2, TBK1, UNG, GSPT2, CBLL1, TBC1D10B, PNPLA2, GRSF1, FNDC3A, CELF1, SLAMF7, CTC1, ANXA4, AHRR, ZRSR2, RALBP1, EEF1AKMT2, RAPGEF2, MARVELD1, PLEKHO1, RNASEL, SELPLG, STX12, CEP89, THEMIS, AGPAT5, ARSG, CREB3L3, RFLNB, VPS45, ARHGAP25, MPHOSPH8, TMIGD2, FBXO31, FXYD5, INIP, TRAT1, RAB5A, PCBP2, JAGN1, RGCC, ELF1, NSG1, PCLAF, MAF1, CEBPZ, UNC13D, RPS27A, GNL1, TPRG1L, PRMT2, ABHD8, ATP5MC1, SP110, PIGW, EXOSC6, HLA-DQA2, CHD2, DNAJB6, KDELR2, CAMK1D, ANXA11, SLCO4A1, PRKCQ, NOL4L, MCM8, HECTD4, RAPGEF1, EDEM2, PUS10, MRPS10, UROS, SMAP1, C2orf68, MCPH1, SRRT, JAKMIP2, TM2D1, SRSF6, UQCRFS1, SMC2, NKX3-1, GPC1, CDK5RAP1, EXOSC3, MAF, CENPN, PIK3R4, ZNF681, PRKAR1A, CCR6, TPP2, SUCLA2, SNUPN, CERK, PCNX3, COIL, ATP7A, ARID4B, CLN5, ASMTL, VWA5A, ANLN, EIF3J, SLC12A7, H2BC3, ZBTB2, PITHD1, ZBTB5, QNG1, NFIA, STOM, MTHFD1, MMAB, RPA4, ADD3, HSPA1B, ZNF714, FAM120B, CDCA5, PPM1K, RPSA, ZNF569, MCOLN2, ANKS6, PNPT1, KLHL24, NANS, VMA12, NAGLU, SNRPD3, MRPS17, BICRAL, ZC3H12D, HP1BP3, GPR82, ZBTB48, PSMD11, SPC24, CISD1, ILDR2, TNFRSF10A, PNRC1, TRIM69, MED21, CHST11, EPB41, RMI1, KIFAP3, RTL6, SLAMF6, UBE2R2, FAM8A1, OTUD5, CHRNA6, M6PR, C18orf32, SUFU, DHRS3, PPP1CC, SON, PNP, ZNF148, KIR3DL2, SLAMF1, ZNF777, POLA2, HLA-DRA, NSD1, ANKRD17, SRSF10, CYSTM1, LEF1, TSPAN33, NDUFA8, ANKRD12, FSIP1, S100PBP, PCYOX1, FRMD4B, MXD4, STAM, JAK2, MBD3, USP42, P4HA1, MTHFD2, UBXN7, NCDN, CSNK1A1, DNAJC14, LCMT2, RBBP8, PRKCA, EAF1, ATP5F1A, LYL1, CEBPG, ZNF501, MKI67, UXS1, PCYT1A, PKN2, NCAPD2, SUPT20H, IFNG, HYCC2, ICMT, PIK3CD, ATOSA, RUBCN, PA2G4, OGDH, PGM1, NGRN
